Gene lists read by software from the paper's tables and supplementary files (Rummagene). Names were converted to human gene symbols, whatever the organism studied; row order is not kept.

Genes (31): FGF18, LDHD, EPOR, AP3B2, RGS9, ALDH4A1, NR1H4, RPL3L, EGF, CAMK2A, VNN1, CYP24A1, CACNA1I, NOS3, MME, HSPA1L, HSD17B2, HS6ST3, APOB, NMNAT3, GABBR1, KCNJ10, RPL39, CA3, CERS3, FABP6, VNN2, ADRB1, ELOVL3, NME4, THBS4
Column: 41598_2017_19010_MOESM14_ESM.xlsx-LN1_vs_LN2-Unnamed_133
Caption: of each CoGE related to each 8 + 2 hallmarks. See also Supplementary Tables **7A**  Supplementary table 7A

Genes (27): NOS3, CD74, IL22RA1, GAR1, HSPA1L, UBE2L6, TNFRSF25, EPOR, EGF, BCL2A1, ADRB1, GP5, HLA-DMA, MME, TNFRSF6B, RPL3L, C2, CCL20, FOSB, HLA-DRA, LBP, RILP, ICAM2, THBS4, HLA-DRB1, IL21R, RPL39
Column: 41598_2017_19010_MOESM14_ESM.xlsx-LN1_vs_LN2-Unnamed_135
Caption: of each CoGE related to each 8 + 2 hallmarks. See also Supplementary Tables **7A**  Supplementary table 7A

Genes (9): BCL2A1, H2BC26, CYP24A1, FGF18, CAMK2A, H2BC17, ANK2, EGF, SULT1A1
Column: 41598_2017_19010_MOESM14_ESM.xlsx-LN1_vs_LN2-Unnamed_137
Caption: of each CoGE related to each 8 + 2 hallmarks. See also Supplementary Tables **7A**  Supplementary table 7A

Genes (29): HSPA1L, RGS9, HLA-DMA, GABRR2, H2AC6, LBP, CD74, ITGAX, C2, GABBR1, MNX1, IL21R, CCL20, THBS4, H2BC17, ADRB1, UBE2L6, DMD, H2AC17, H2BC26, MME, EGF, RILP, HLA-DRA, HLA-DRB1, CAMK2A, H2AC25, FOSB, CLK1
Column: 41598_2017_19010_MOESM14_ESM.xlsx-LN1_vs_LN2-Unnamed_139
Caption: of each CoGE related to each 8 + 2 hallmarks. See also Supplementary Tables **7A**  Supplementary table 7A

Genes (39): ACSL1, TAF8, RAPGEF6, SCNN1A, BCL2L11, PER1, EIF4B, E2F2, DUSP10, SERPINB5, CNTF, SFRP1, CDS1, BMP2, PGAM5, VDR, VEGFA, NF2, ADCY9, ANGPTL4, MAGI1, SESN1, FOXO3, NR1D1, CALB1, SPRY4, CLTB, IMPA2, HMGCR, PIK3R3, FASN, ZMAT3, ARRB1, CACNG4, ADRA1B, CAB39L, SPP1, CCNG1, SPHK1
Column: 41598_2017_19010_MOESM14_ESM.xlsx-LN1_vs_LN2-Unnamed_141
Caption: of each CoGE related to each 8 + 2 hallmarks. See also Supplementary Tables **7A**  Supplementary table 7A

Genes (23): SPHK1, ARRB1, EIF4B, DUSP10, FOXO3, ADCY9, CACNG4, FASN, CAB39L, ACSL1, MAGI1, E2F2, IMPA2, VEGFA, ANGPTL4, SFRP1, BMP2, CDS1, BCL2L11, RAPGEF6, NF2, PGAM5, PIK3R3
Column: 41598_2017_19010_MOESM14_ESM.xlsx-LN1_vs_LN2-Unnamed_143
Caption: of each CoGE related to each 8 + 2 hallmarks. See also Supplementary Tables **7A**  Supplementary table 7A

Genes (33): ZMAT3, BMP2, KEAP1, SERPINB5, IMPA2, MSI2, CHERP, CDS1, MSH3, TDG, ADCY9, PABPC4L, ABCA12, SESN1, PABPC3, CCNG1, UBE2G1, NF2, ARRB1, FOXO3, VEGFA, TNFRSF10A, E2F2, BCL2L11, ETF1, OCLN, PRPF8, PIK3R3, PGAM5, CDC40, SRSF7, THOC3, CDH4
Column: 41598_2017_19010_MOESM14_ESM.xlsx-LN1_vs_LN2-Unnamed_145
Caption: of each CoGE related to each 8 + 2 hallmarks. See also Supplementary Tables **7A**  Supplementary table 7A

Genes (19): NUDT9, NF2, FOXO3, ACSL1, RAPGEF6, AK4, EIF4B, ADCY9, ATIC, PIK3R3, SPHK1, E2F2, BMP2, MAGI1, ANGPTL4, VEGFA, CAB39L, BCL2L11, CAD
Column: 41598_2017_19010_MOESM14_ESM.xlsx-LN1_vs_LN2-Unnamed_147
Caption: of each CoGE related to each 8 + 2 hallmarks. See also Supplementary Tables **7A**  Supplementary table 7A

Genes (21): CLTB, VDR, PGAM5, OCLN, DCTN4, SCNN1A, BMP2, SFRP1, SPP1, FOXO3, PIK3R3, SPRY4, ADRA1B, CDH4, FECH, ADCY9, CACNG4, CNTF, SPHK1, ARRB1, VEGFA
Column: 41598_2017_19010_MOESM14_ESM.xlsx-LN1_vs_LN2-Unnamed_149
Caption: of each CoGE related to each 8 + 2 hallmarks. See also Supplementary Tables **7A**  Supplementary table 7A

Genes (76): OCLN, CLTB, AP1S3, CHERP, HARS1, SLC38A1, SFRP1, ACSL1, BAG1, POP1, HSPA9, VEGFA, GEMIN5, PHAX, MRPS2, PSD4, ANGPTL4, RPS27A, FGD3, SAR1B, PRPF8, MAGI1, UNC5B, AP1B1, THOC3, CNTF, MRPS18C, EPN3, BMP2, ADCY9, BAK1, TNFSF9, GEMIN4, RAN, SPHK1, VDR, RARS1, SLC1A3, TNFRSF10A, RAB11FIP4, FARS2, SGMS2, MYH14, EIF4B, ADRA1B, KEAP1, EIF3J, PGAM5, ELAC2, ABLIM1, SPP1, RAB11FIP1, SMN2, WARS2, SLIT2, SRSF7, RPL6, MTREX, DCTN4, STRAP, B3GNT5, MCOLN1, PIK3R3, UBE2G1, PABPC4L, BAIAP2, CDH4, EEF1A1, FOXO3, SCNN1A, PABPC3, SPRY4, ARRB1, CDC40, MARS2, CALB1
Column: 41598_2017_19010_MOESM14_ESM.xlsx-LN1_vs_LN2-Unnamed_151
Caption: of each CoGE related to each 8 + 2 hallmarks. See also Supplementary Tables **7A**  Supplementary table 7A

Genes (61): RPS27A, RPL6, ANGPTL4, MARS2, AP1S3, TAF8, PIK3R3, FASN, AP1B1, IMPA2, CDS1, DOT1L, MRPS18C, FECH, HS6ST1, NUDT9, CAB39L, CAD, ALPP, ATIC, BCAT1, MVK, CACNG4, RDH10, ECHDC1, MBOAT1, SLC19A1, ACSL1, SUCLA2, MRPS2, MCOLN1, SHMT1, ARRB1, FOXO3, AK4, CMBL, SERPINB5, UST, SGMS2, ALDH5A1, EIF4B, ADCY9, ACLY, LPIN1, HIBCH, REV3L, SESN1, CLTB, VEGFA, B3GNT5, SDR16C5, BCL2L11, AMD1, HMGCR, CCNG1, SPP1, ADRA1B, PCYT2, ZMAT3, DUSP10, SPHK1
Column: 41598_2017_19010_MOESM14_ESM.xlsx-LN1_vs_LN2-Unnamed_153
Caption: of each CoGE related to each 8 + 2 hallmarks. See also Supplementary Tables **7A**  Supplementary table 7A

Genes (43): TNFSF9, UTP4, NF2, ADCY9, RPS27A, CLTB, TNFRSF10A, CDH4, RPL6, MARCO, PSD4, VEGFA, MRPS2, ACSL1, OCLN, BMP2, GAR1, RAB11FIP4, POP1, UTP15, CDS1, RAB11FIP1, IMP3, NOP56, UBE2G1, PGAM5, SPRY4, EPN3, HSPA4, SPHK1, WDR36, MRPS18C, FOXO3, IMPA2, REXO1, ARRB1, RAN, PIK3R3, KEAP1, SPP1, CNTF, NOB1, RIOK1
Column: 41598_2017_19010_MOESM14_ESM.xlsx-LN1_vs_LN2-Unnamed_155
Caption: of each CoGE related to each 8 + 2 hallmarks. See also Supplementary Tables **7A**  Supplementary table 7A

Genes (15): E2F2, BCL2L11, VEGFA, DOT1L, CEBPA, MSH3, SERPINB5, EIF4B, FOXO3, BAK1, CCNG1, BMP2, ASPSCR1, BCR, PIK3R3
Column: 41598_2017_19010_MOESM14_ESM.xlsx-LN1_vs_LN2-Unnamed_157
Caption: of each CoGE related to each 8 + 2 hallmarks. See also Supplementary Tables **7A**  Supplementary table 7A

Genes (32): CACNG4, OCLN, E2F2, DSC2, KPNA2, PKP2, DSP, VDR, CXADR, MYH14, EEF1A1, SPHK1, PER1, PIK3R3, CEBPA, ARRB1, RSAD2, CLTB, VEGFA, NUCLEOLIN, BCL2L11, RAN, REV3L, ADCY9, HSPA9, SAR1B, TNFRSF10A, SRSF7, PALB2, GPS2, DCTN4, UBE2G1
Column: 41598_2017_19010_MOESM14_ESM.xlsx-LN1_vs_LN2-Unnamed_159
Caption: of each CoGE related to each 8 + 2 hallmarks. See also Supplementary Tables **7A**  Supplementary table 7A

Genes (25): SOCS1, PPP2R2C, FGF13, ALOX5, IGFBP3, SMO, CACNA1S, COL3A1, IL1B, IL24, DLG4, MAP3K12, SERPINE1, MMP7, CYP11A1, WNT3A, MAGI2, PLAU, IL1A, CSF3, IL13RA2, P2RY1, CD40, CXCL3, PLTP
Column: 41598_2017_19010_MOESM14_ESM.xlsx-LN1_vs_LN2-Unnamed_161
Caption: of each CoGE related to each 8 + 2 hallmarks. See also Supplementary Tables **7A**  Supplementary table 7A

Genes (18): PLTP, PLAU, CXCL11, FGF13, SERPINE1, P2RY1, CXCL3, MAGI2, PPP2R2C, MAP3K12, MMP7, CACNA1S, DLG4, IL1B, CD40, SOCS1, WNT3A, IL1A
Column: 41598_2017_19010_MOESM14_ESM.xlsx-LN1_vs_LN2-Unnamed_163
Caption: of each CoGE related to each 8 + 2 hallmarks. See also Supplementary Tables **7A**  Supplementary table 7A

Genes (23): CR2, PLAU, DLG4, CXCL11, WNT3A, SOCS1, SERPINE1, BEX3, ENPP1, TYMP, CXCL3, MAGI2, CYP2S1, HLA-B, IGFBP3, IL1B, IFITM1, IL1A, CD72, PPP2R2C, CD40, SIGLEC1, ACP5
Column: 41598_2017_19010_MOESM14_ESM.xlsx-LN1_vs_LN2-Unnamed_165
Caption: of each CoGE related to each 8 + 2 hallmarks. See also Supplementary Tables **7A**  Supplementary table 7A

Genes (11): MAGI2, PLTP, FGF13, SERPINE1, WNT3A, NPR2, DLG4, PPP2R2C, P2RY1, ENPP1, TYMP
Column: 41598_2017_19010_MOESM14_ESM.xlsx-LN1_vs_LN2-Unnamed_167
Caption: of each CoGE related to each 8 + 2 hallmarks. See also Supplementary Tables **7A**  Supplementary table 7A

Genes (24): CXCL11, MMP7, CXCL3, IL13RA2, PPP2R2C, HLA-B, MAGI2, SOCS1, CACNA1S, CSF3, RAMP2, FGF13, NPR2, SERPINE1, SMO, DLL1, CD40, COL3A1, KCNJ12, WNT3A, CAMK1, IL1B, IL24, SIGLEC1
Column: 41598_2017_19010_MOESM14_ESM.xlsx-LN1_vs_LN2-Unnamed_169
Caption: of each CoGE related to each 8 + 2 hallmarks. See also Supplementary Tables **7A**  Supplementary table 7A

Genes (37): NPR2, IL24, WNT3A, CXCL3, FGF13, CSF3, IL1A, MAGI2, CD40, PLTP, LAMP3, HLA-B, KCNJ12, FES, MMP7, SMO, PIGZ, BEX3, CACNA1S, SOCS1, SIGLEC1, ACP5, PLAU, CR2, CXCL11, SERPINE1, ISG15, IL13RA2, PPP2R2C, RAMP2, COL3A1, CTSB, DLG4, ALOX5, IL1B, CTSF, P2RY1
Column: 41598_2017_19010_MOESM14_ESM.xlsx-LN1_vs_LN2-Unnamed_171
Caption: of each CoGE related to each 8 + 2 hallmarks. See also Supplementary Tables **7A**  Supplementary table 7A

Genes (29): TYMP, ASGR1, PON3, IL4I1, IL1A, ENPP1, CSF3, SOCS1, TRPM4, LAMP3, RIMS2, FGF13, CTSB, IGFBP3, CYP11A1, CTSF, ACP5, NPR2, SERPINE1, IL1B, MAP3K12, WNT3A, ALOX5, PLTP, CYP2S1, PPP2R2C, PIGZ, CACNA1S, COL3A1
Column: 41598_2017_19010_MOESM14_ESM.xlsx-LN1_vs_LN2-Unnamed_173
Caption: of each CoGE related to each 8 + 2 hallmarks. See also Supplementary Tables **7A**  Supplementary table 7A

Genes (26): PPP2R2C, HLA-B, WNT3A, IL1A, CR2, DLG4, CXCL3, IFITM1, CD72, SOCS1, IL1B, P2RY1, ISG15, CTSB, CXCL11, COL3A1, SERPINE1, PLAU, SIGLEC1, CD40, ACP5, IL13RA2, MAGI2, CSF3, OSCAR, IL24
Column: 41598_2017_19010_MOESM14_ESM.xlsx-LN1_vs_LN2-Unnamed_175
Caption: of each CoGE related to each 8 + 2 hallmarks. See also Supplementary Tables **7A**  Supplementary table 7A

Genes (9): CD40, SMO, TYMP, IGFBP3, FGF13, PLAU, WNT3A, HLA-B, SOCS1
Column: 41598_2017_19010_MOESM14_ESM.xlsx-LN1_vs_LN2-Unnamed_177
Caption: of each CoGE related to each 8 + 2 hallmarks. See also Supplementary Tables **7A**  Supplementary table 7A

Genes (20): CACNA1S, HNF4G, APOE, HLA-B, PPP2R2C, SNCAIP, ACP5, CSF3, CXCL3, IL1B, WNT3A, APBB1, CR2, CD40, IL1A, ALOX5, SERPINE1, COL3A1, DLG4, SOCS1
Column: 41598_2017_19010_MOESM14_ESM.xlsx-LN1_vs_LN2-Unnamed_179
Caption: of each CoGE related to each 8 + 2 hallmarks. See also Supplementary Tables **7A**  Supplementary table 7A

Genes (17): WNT2B, SLC27A5, FRAT2, HSD17B8, NPAS2, ID3, IL20, SCD5, RAB3A, CXCL10, WNT10B, ANGPT4, IL12A, BBC3, IL12RB2, SOX2, HSPG2
Column: 41598_2017_19010_MOESM14_ESM.xlsx-LN1_vs_LN2-Unnamed_181
Caption: of each CoGE related to each 8 + 2 hallmarks. See also Supplementary Tables **7A**  Supplementary table 7A

Genes (10): SCD5, WNT10B, CXCL10, BBC3, WNT2B, FRAT2, SLC27A5, ANGPT4, CXCL9, SOX2
Column: 41598_2017_19010_MOESM14_ESM.xlsx-LN1_vs_LN2-Unnamed_183
Caption: of each CoGE related to each 8 + 2 hallmarks. See also Supplementary Tables **7A**  Supplementary table 7A

Genes (9): WNT10B, CXCL9, SOX2, ANGPT4, WNT2B, PABPC1L, CXCL10, ABCG1, BBC3
Column: 41598_2017_19010_MOESM14_ESM.xlsx-LN1_vs_LN2-Unnamed_185
Caption: of each CoGE related to each 8 + 2 hallmarks. See also Supplementary Tables **7A**  Supplementary table 7A

Genes (10): CA9, PDE4B, WNT2B, WNT10B, SOX2, SCD5, ANGPT4, BBC3, SLC27A5, ENTPD3
Column: 41598_2017_19010_MOESM14_ESM.xlsx-LN1_vs_LN2-Unnamed_187
Caption: of each CoGE related to each 8 + 2 hallmarks. See also Supplementary Tables **7A**  Supplementary table 7A

Genes (12): IL20, IL12A, WNT10B, HSPG2, RAB3A, FRAT2, RGS2, CXCL10, IL12RB2, ANGPT4, CXCL9, WNT2B
Column: 41598_2017_19010_MOESM14_ESM.xlsx-LN1_vs_LN2-Unnamed_189
Caption: of each CoGE related to each 8 + 2 hallmarks. See also Supplementary Tables **7A**  Supplementary table 7A

Genes (28): SEC31B, WNT2B, SEMA4G, SCD5, ID3, PABPC1L, ANGPT4, RAB3A, WNT10B, HAGHL, PARVB, CXCL9, ACTN2, GAA, HSPG2, IL20, IL12A, CXCL10, PPP1R1B, IL12RB2, FRAT2, SLC27A5, ASIC1, DMBT1, BTG2, CA9, ACAP1, RGS2
Column: 41598_2017_19010_MOESM14_ESM.xlsx-LN1_vs_LN2-Unnamed_191
Caption: of each CoGE related to each 8 + 2 hallmarks. See also Supplementary Tables **7A**  Supplementary table 7A

Genes (22): RGS2, HSD17B8, SCD5, ACSS3, PDE4B, WNT10B, WNT2B, SLC27A5, MGAM, DMBT1, BBC3, CRYL1, KYAT1, CA9, SAT1, RAB3A, ENTPD3, ASNS, HAGHL, GAA, TPK1, ANGPT4
Column: 41598_2017_19010_MOESM14_ESM.xlsx-LN1_vs_LN2-Unnamed_193
Caption: of each CoGE related to each 8 + 2 hallmarks. See also Supplementary Tables **7A**  Supplementary table 7A

Genes (13): CXCL9, SOX2, ACAP1, WNT2B, ACTN2, CXCL10, IL12A, BBC3, HSPG2, COLEC11, IL12RB2, WNT10B, IL20
Column: 41598_2017_19010_MOESM14_ESM.xlsx-LN1_vs_LN2-Unnamed_195
Caption: of each CoGE related to each 8 + 2 hallmarks. See also Supplementary Tables **7A**  Supplementary table 7A

Genes (5): WNT2B, WNT10B, KYAT1, ACTN2, HSPG2
Column: 41598_2017_19010_MOESM14_ESM.xlsx-LN1_vs_LN2-Unnamed_197
Caption: of each CoGE related to each 8 + 2 hallmarks. See also Supplementary Tables **7A**  Supplementary table 7A

Genes (13): WNT10B, TERT, ENTPD3, PDE4B, IL12RB2, ACTN2, IL12A, HSPG2, CXCL10, WNT2B, PPP1R1B, BBC3, DNAL4
Column: 41598_2017_19010_MOESM14_ESM.xlsx-LN1_vs_LN2-Unnamed_199
Caption: of each CoGE related to each 8 + 2 hallmarks. See also Supplementary Tables **7A**  Supplementary table 7A

Genes (181): THRB, STX2, S1PR1, BCL3, FOSL1, IL7R, NSF, PRLR, CRY1, RAPGEF2, PIK3AP1, IL2RG, BPNT2, PIP5K1A, CAMK4, KSR1, MECOM, MAP4K4, BAMBI, HSD11B1, SIPA1L3, PLCD3, CDC6, BDNF, TBK1, INHBB, TAB2, NTF3, RPS6KA2, ATP1B1, TFRC, PLAAT3, EP300, PDK1, FZD1, CCN2, RRM2, SOCS5, PPP3R1, PARD6B, PHLPP2, ATP2A2, IRAK1, NCOA1, GYS1, FBXL3, FADS2, NRG1, BMPR1B, IL6ST, COL1A2, ACTB, JAK1, STK4, PGK1, FZD8, ATP2B1, STAM2, SDC4, COL1A1, NOG, NCOA2, RASAL2, PI4KA, RBL1, FGFR1, PTGER3, RIPK1, YWHAB, PPARG, ALDOA, TAB3, PPP2R3A, INPP4B, MAP3K2, OXTR, TGFBR2, SIN3A, IL1R2, PTPRR, ITGAV, CPT1A, DUSP9, FLNB, EGLN1, LAMA1, TNNC2, BCAR1, RAPGEF1, SYNJ1, PAK6, CDC27, HBEGF, MAD1L1, PRKAG2, SIPA1L2, SORBS1, ETS1, TP53BP2, PIK3C2A, CCND1, FLNA, IFNAR1, MCM5, FZD7, KAT2B, CACNG8, MLKL, FAAH, CASP7, ITPR2, TAF9B, SMC3, TIAM1, PDGFA, ADRA1D, ATP6V1H, TBL1X, TLR4, KITLG, INPP1, WNT9A, NRAS, NTRK2, MYLK, GNAL, BRCA1, ROCK2, UNC13A, CACNG7, SMC1A, TSC2, BNIP3, DAGLA, SPRED1, SNAI2, IGF1R, AVPR1A, SYNJ2, GNAO1, RAP1A, PPP2R2B, CXCL12, TAF13, SMAD7, CUL2, STS, RB1, FN1, PLCG2, PDGFRB, CTNNB1, TCF7L2, XIAP, MED13L, CD38, AR, IL23A, PFKFB3, CLTC, RELA, MET, ATG12, VEGFC, ITGB7, PDGFC, SLC16A2, ACSL5, RGL1, EPHA2, CARD11, ABL2, OLR1, VANGL1, BCL10, MCM6, MAPK7, STAM, PDGFB, BHLHE41, TLN2
Column: 41598_2017_19010_MOESM14_ESM.xlsx-LN1_vs_LN2-Unnamed_201
Caption: of each CoGE related to each 8 + 2 hallmarks. See also Supplementary Tables **7A**  Supplementary table 7A

Genes (136): ACSL5, TLN2, PDGFRB, TLR4, KITLG, MAPK7, EPHA2, ATG12, MCM5, RPS6KA2, RBL1, RAPGEF1, TP53BP2, MET, SYNJ1, FOSL1, TBK1, CARD11, NRAS, SIPA1L2, CACNG7, MECOM, RAPGEF2, KAT2B, SIPA1L3, OLR1, BCL10, TBL1X, SNAI2, CASP7, CPT1A, TIAM1, INPP4B, TCF7L2, NCOA2, EP300, ITPR2, BCL3, SMAD7, RIPK1, CTNNB1, SMC1A, FZD1, PPP3R1, S1PR1, SMC3, PLCG2, ABL2, EGLN1, INPP1, PPARG, FLNA, FZD8, FZD7, WNT9A, NRG1, PDGFC, XIAP, PLAAT3, ROCK2, MAP4K4, SIN3A, MCM6, PGK1, BMPR1B, PRLR, CCN2, KSR1, YWHAB, DUSP9, FADS2, PDK1, CXCL12, CUL2, PARD6B, PAK6, VEGFC, NTRK2, TAB2, ATP2A2, ITGAV, RELA, FLNB, CDC6, CDC27, CCND1, PTPRR, SOCS5, IRAK1, ACTB, SLC16A2, GYS1, SYNJ2, PRKAG2, PPP2R2B, MAP3K2, PI4KA, FGFR1, MLKL, BDNF, HBEGF, MAD1L1, RGL1, TFRC, TAB3, GNAO1, VANGL1, BNIP3, CCR7, ATP1B1, SORBS1, RASAL2, PLCD3, STK4, PIK3C2A, NCOA1, IL1R2, BCAR1, BPNT2, TGFBR2, IL7R, CACNG8, PDGFA, THRB, RAP1A, IGF1R, ETS1, PDGFB, RB1, TSC2, BAMBI, PIP5K1A, NTF3, PFKFB3, ALDOA, MED13L
Column: 41598_2017_19010_MOESM14_ESM.xlsx-LN1_vs_LN2-Unnamed_203
Caption: of each CoGE related to each 8 + 2 hallmarks. See also Supplementary Tables **7A**  Supplementary table 7A

Genes (164): SRSF1, SORT1, PFKFB3, MED13L, MSH6, PCBP1, RAPGEF1, SMC3, TBK1, MAOB, MSH2, PIK3C2A, TAB2, IKBKE, ARHGDIB, APEX2, LIG1, WWP1, XIAP, ATG12, PLCG2, BCL10, RELA, CUL2, SH2B3, HNRNPU, ACTB, ROCK2, GCLM, CUL4B, ERBIN, MAVS, PPP2R2B, NEGR1, FZD8, SYNJ2, ATP1B1, PRPF31, CCR7, NTF3, ALDOA, IL7R, TRIP12, STK4, PIK3AP1, IRAK1, CCND1, THRB, SELPLG, YWHAB, NRAS, MCM5, TCF7L2, FRS2, CDH2, NTRK2, KIDINS220, SIN3A, HERC3, SF3B4, PRPF3, DCLRE1C, PRLR, CXCL12, PSTPIP1, SLC16A2, PRKAG2, SDC4, JAM3, SOCS5, HUWE1, S1PR1, FZD1, TGFBR2, BDNF, PARP4, RPA4, CARD11, STING1, NCOA2, INPP1, MLKL, VEGFC, RRM1, BCAR1, CDC27, IGF1R, PI4KA, IRAK3, NEDD4L, CASP7, LIG4, BNIP3, CD22, PAK6, PDK1, SRSF6, EGLN1, TFRC, ABCC9, RIPK1, PARD6B, CAMK4, PLCD3, CDC6, ITPR2, G6PD, SYNJ1, BPNT2, MCM6, MAG, PGK1, SMC1A, PPP2R3A, NXT2, TSC2, NCOA1, RBL1, TIAM1, CLDN9, ERCC5, RAP1A, RRM2, TP53BP2, ITGAV, CCN2, SDC2, BCL3, L1CAM, EP300, INPP4B, FZD7, MAOA, ATP2A2, ABCG2, CDA, AQR, SF3B1, MAD1L1, HSD11B1, ITGB7, NEO1, TAB3, NAT1, SMAD7, WNT9A, CADM1, TLR4, BMPR1B, MAPK7, CTNNB1, UBA6, SRSF2, SNAI2, PIP5K1A, NEDD4, CLDN1, CARD6, KAT2B, PPP3R1, RPS6KA2, BRCA1, RBMX, RB1
Column: 41598_2017_19010_MOESM14_ESM.xlsx-LN1_vs_LN2-Unnamed_205
Caption: of each CoGE related to each 8 + 2 hallmarks. See also Supplementary Tables **7A**  Supplementary table 7A

Genes (98): TIAM1, FZD8, MCM6, ACSL5, SMAD7, GNE, CCND1, DCLRE1C, PGM1, LIG1, MCM5, STK4, ATG12, EP300, NRAS, S1PR1, CDC6, ABL2, RGL1, ETS1, PLAAT3, TSC2, RPS6KA2, SIPA1L3, BCAR1, BMPR1B, RPA4, CTNNB1, PPARG, MAD1L1, KITLG, TXNRD1, CUL4B, PDGFRB, PPP3R1, SMC3, GFPT2, SIPA1L2, RBL1, PDGFB, ITPR2, RAP1A, SORBS1, RRM1, PPP2R2B, HBEGF, FADS2, RAPGEF2, TCF7L2, LIG4, KSR1, RAPGEF1, CCN2, YWHAB, RRM2, PDGFC, RB1, EPHA2, TGFBR2, PLCG2, SMC1A, CPT1A, OLR1, PDGFA, TP53BP2, CA13, PGM3, GNAO1, CDC27, NT5C2, PARD6B, TLN2, ALDOA, FZD1, RASAL2, IGF1R, G6PD, UGDH, NRG1, ACTB, PRKAG2, PAK6, IL7R, NME7, AR, SNAI2, TBK1, ERCC5, CDA, GFPT1, MET, FGFR1, VEGFC, BNIP3, FZD7, CANT1, RELA, WNT9A
Column: 41598_2017_19010_MOESM14_ESM.xlsx-LN1_vs_LN2-Unnamed_207
Caption: of each CoGE related to each 8 + 2 hallmarks. See also Supplementary Tables **7A**  Supplementary table 7A

Genes (122): STAM2, COL1A1, ACTB, MET, ARHGEF12, PDGFC, MAG, EPHA2, ABL2, KAT2B, FGFR1, TBL1X, IL7R, SOCS5, FZD7, ALDOA, CXCL12, NEDD4L, CLTC, PFKFB3, TBK1, OXTR, FN1, ATP6V1H, CLDN9, PLAAT3, SPRED1, FAAH, PGK1, MAPK7, PPP2R3A, PDK1, ITGB7, DAGLA, CCR7, MYLK, RASAL2, MLKL, CAMK4, NRAS, CD38, PAK6, KITLG, IGF1R, IL6ST, TCF7L2, CDH2, SLC9A6, CADM1, BAMBI, ATP2B1, ARHGDIB, ADRA1D, CUL2, SLC39A4, TIAM1, NSF, IL2RG, RAP1A, FZD1, IL23A, GNAO1, ATP2A2, NEGR1, PDGFRB, TAB3, RIPK1, BCL3, JAK1, PRKAG2, ITGAV, TPM3, KSR1, CACNG7, ATP7A, ATP1B1, NEO1, CTNNB1, ROCK2, VEGFC, CCND1, RGL1, EGLN1, IFNAR1, SDC4, SDC2, TAB2, BCAR1, FOSL1, PLCG2, TLR4, PPP2R2B, RELA, FZD8, TFRC, ETS1, CACNG8, CASP7, ITPR2, STX2, PDGFA, L1CAM, ARHGEF11, NCOR2, CLDN1, STK4, STAM, SELPLG, UNC13A, JAM3, CD22, EP300, VANGL1, TRPM7, LAMA1, AVPR1A, COL1A2, WNT9A, PDGFB, MAML2, PRLR, PPP3R1
Column: 41598_2017_19010_MOESM14_ESM.xlsx-LN1_vs_LN2-Unnamed_209
Caption: of each CoGE related to each 8 + 2 hallmarks. See also Supplementary Tables **7A**  Supplementary table 7A

Genes (287): TLN2, FOSL1, BAMBI, ADRA1D, PDK1, TFRC, PRLR, TJP1, DIAPH3, ETS1, MARCKS, SLC16A2, DDX3X, DNAJC3, KIF5C, ATP2A2, PIWIL2, BCL10, PPARG, PTGER3, MLKL, ITPR2, HBEGF, NXT2, SMAD7, NCOA2, EIF4G2, CADM1, TFPI, STAM, CTTN, JAM3, EGLN1, CARD6, SGPL1, CLTC, RAB11FIP2, IL2RG, TNFRSF19, IFNAR1, GALNT4, RAP1A, NOG, PSMC4, UNC13A, ETV6, SEMA3D, IL7R, TNNC2, PPP2R3A, TBK1, ERBIN, NTF3, PSMD2, OLR1, MUC7, MED13L, TLR3, MAP3K2, DIS3, STAM2, TAB2, INHBB, ATG12, EIF3F, PAK6, CASP7, KIF5B, STING1, THRB, SF3B4, OXTR, ARHGDIB, PSTPIP1, ARHGEF12, TRAK2, EHD4, EPHA3, CAMK4, GNAL, RELA, TCF7L2, FZD8, PRPF3, NUP98, MYH9, EPS15, AQR, IQGAP1, FRS2, HERC3, ACTN4, GALNT6, EPHA2, TNFRSF9, UFD1, PPP3R1, SORT1, FADS2, CD38, PTGER4, FZD1, NEDD4, ARHGEF11, FGFR1, SH2B3, ROCK2, PTPRB, CUL2, PLCG2, FN1, DNAJB12, L1CAM, EPHB6, BCAR1, DNAJA1, ANK1, SOCS5, SPRED1, TIMP3, ITGAV, MAVS, PSMD1, CARD11, WNT9A, KPNB1, PFKFB3, EFNB2, RAB3B, NPLOC4, TGFBR2, ITGB7, ACTB, SRGAP2, STX2, CDH2, RBMX, ALDOA, SRSF6, TAB3, SEC61G, PDGFA, STT3A, UBQLN2, NCF2, PIGM, IGF1R, ALG11, IL23A, LAMA1, SEC31A, PARD6B, LPCAT2, PIP5K1A, PRPF31, IL1R2, NEO1, BDNF, SEMA3C, YKT6, COL1A2, GALNT7, TRPA1, EEF1A2, BRCA1, CASK, PIGB, SDC2, PLAAT3, RBL1, TBL1X, FMR1, MAG, VCP, HNRNPU, AMPH, JAK1, KITLG, SORBS1, KAT2B, CLDN1, VANGL1, GNAO1, RAPGEF1, LAPTM5, MAPK7, RIPK1, NEDD4L, CD22, ATP2B1, CDC27, PLPP3, S1PR1, P2RY2, MAN1A2, KIDINS220, SAR1A, UBA6, AP1G1, PDGFC, EPHB2, IRAK1, PLCD3, MPDZ, VEGFC, PPP2R2B, FLNA, IL6ST, CCND1, TLR4, ACSL5, NPFFR2, IKBKE, PDGFRB, TIAM1, TSC2, ATP6V1H, MYH15, COL1A1, SLC1A1, NRAS, HUWE1, CPT1A, FLNB, IRAK3, IGF2, CXCL12, B3GALNT1, EDAR, ZYX, MAOA, NTRK2, CUL4B, USP8, WWP1, NRP1, PLEKHO2, SELPLG, BCL3, ASAP1, SMAP2, NSF, SIN3A, ATP1B1, SEMA5A, RPS6KA2, MYLK, NCOA1, CA13, EP300, CCR7, SDC4, HPSE, SRSF2, CTNNB1, IL17RA, TRIP12, EPB41L3, HSPH1, EPB41L1, B3GLCT, SGPP2, CLDN9, F5, PCBP1, PARVA, MET, PSMD11, RRBP1, ARHGAP35, SRSF1, SF3B1, AVPR1A, BMPR1B, FZD7, XIAP, GALNT1, EHD1, PDGFB, GBA1, NEGR1, SRGAP1, AKR1B1, SNAI2, MAOB, MAD1L1, PGK1
Column: 41598_2017_19010_MOESM14_ESM.xlsx-LN1_vs_LN2-Unnamed_211
Caption: of each CoGE related to each 8 + 2 hallmarks. See also Supplementary Tables **7A**  Supplementary table 7A

Genes (203): SORT1, B3GLCT, MTHFR, SLC16A2, MSMO1, NSDHL, COL1A2, FZD7, RRM1, KCNJ15, NME7, PIP5K1A, PLPP3, RRM2, FADS2, RAP1A, FGFR1, RELA, PIK3C2A, OXTR, HBEGF, EPHA2, GNAL, SLC52A3, G6PD, HS3ST1, LAPTM5, GGCX, MAP3K2, MUC7, SETD1B, ADRA1D, FZD1, STX2, BRCA1, STT3A, INPP4B, IL1R2, TAB2, RAPGEF2, GNE, PPP2R3A, ITGB7, IL2RG, NT5C2, RAPGEF1, ATP6V1H, CANT1, AACS, YWHAB, MECOM, AKR1B1, ALG11, MED13L, SLC1A1, XYLT1, NTRK2, SYNJ1, ABL2, NCEH1, ELN, TNNC2, PGM3, TXNRD1, PGM1, BDNF, CCND1, SIN3A, RGL1, UGDH, GCLM, ROCK2, PSMD11, ITPR2, PTGER3, KSR1, WNT9A, SGPP2, PAK6, NNT, KAT2B, TFRC, EP300, ATP2B1, TGFBR2, ACSL5, TRAK2, TCF7L2, NRAS, CHPF2, OLR1, PLAAT3, MAP4K4, CDA, TAF9B, PLCG2, SGPL1, PFKFB3, CHST2, ABCG2, B3GALNT1, RASAL2, SORBS1, FZD8, CA13, GYS1, FLNA, GALNT1, PDK1, CPT1A, PIK3AP1, GFPT1, GBE1, IGF1R, MAOB, THRB, GALNT6, EGLN1, PDGFC, SYNJ2, PHLPP2, BPNT2, CD38, ATP1B1, TLR4, FLNB, HPSE, FN1, DUSP9, PRKAG2, LPIN2, PTPRR, CHSY1, VEGFC, MET, NCOA1, ACTB, STS, ALDOA, PLCD3, GALNT4, PSMC4, PSMD2, GFPT2, PIGB, MAN1A2, GBA1, PIGM, HSD11B1, MAPK7, LPCAT3, ATP2A2, PDGFB, TAF13, PPARG, CTNNB1, PPP2R2B, CTH, MAOA, ELOVL5, PI4KA, AP1G1, DUOX2, COL1A1, NTF3, NRG1, ITGAV, PDGFRB, TBK1, HMGCS1, ETS1, PDGFA, MITF, PPP3R1, GALNT7, IFNAR1, NCOA2, LAMA1, JAK1, TIAM1, RPS6KA2, YKT6, LPCAT2, CACNG8, GNAO1, KITLG, CLTC, TSC2, IL7R, CACNG7, NAT1, STK4, SUV39H1, CHST11, CUL2, MYLK, SOAT1, INPP1, AVPR1A, PRLR, CAMK4, PSMD1, PGK1
Column: 41598_2017_19010_MOESM14_ESM.xlsx-LN1_vs_LN2-Unnamed_213
Caption: of each CoGE related to each 8 + 2 hallmarks. See also Supplementary Tables **7A**  Supplementary table 7A

Genes (165): PSTPIP1, IL23A, HERC3, NCOA2, SIN3A, TLR3, PPP3R1, BPNT2, SNAI2, RIPK1, SMAP2, IRAK3, BMPR1B, IRAK1, STAM, ACTB, HUWE1, GNL3L, MARCKS, PRLR, NCF2, MED13L, KITLG, ATP2A2, INPP4B, ITGB7, ATG12, NEO1, TAPBP, SDC4, TFPI, RAB11FIP2, SOCS5, XIAP, CPT1A, CDH2, SELPLG, WNT9A, NXT2, EHD4, PPP2R2B, EDAR, MAVS, NCOA1, NEDD4L, SDC2, PARD6B, LAMA1, USP8, TLN2, PLPP3, SEC61G, UBA6, RAP1A, ATP1B1, COL1A1, FZD8, CARD6, F5, NRAS, YWHAB, CAMK4, PDGFA, TP53BP2, CADM1, COL1A2, FOSL1, UTP14C, KAT2B, ACTN4, SYNJ2, FN1, WWP1, BCL3, EPS15, CTNNB1, NEGR1, PDGFRB, PIK3C2A, EP300, PIP5K1A, MET, L1CAM, PDGFC, OLR1, ASAP1, SPRED1, CASP7, MITF, ITPR2, IL1R2, TFRC, ACSL5, SMAD7, JAK1, CARD11, PLCG2, FHL2, PLEKHO2, INHBB, INPP1, TAB2, TNFRSF9, CDC27, UTP14A, DDX3X, PIK3AP1, EHD1, ARHGEF12, ROCK2, CLDN1, ERBIN, AMPH, CUL4B, ARHGAP35, TIAM1, RELA, CLDN9, IL17RA, CD22, TGFBR2, PDGFB, CD38, IL2RG, PI4KA, FZD1, TCF7L2, MAG, CCN2, IL7R, BCL10, PLCD3, STAM2, IGF1R, CUL2, IFNAR1, BRCA1, PAK6, IL6ST, PRKAG2, CXCL12, TLR4, SYNJ1, IKBKE, SLC16A2, TSC2, TRIP12, CCND1, FZD7, TNFRSF19, VEGFC, THRB, NEDD4, MLKL, TBK1, PPARG, STING1, CCR7, CLTC, BCAR1, TAB3, JAM3, ATP6V1H, ITGAV, MYLK
Column: 41598_2017_19010_MOESM14_ESM.xlsx-LN1_vs_LN2-Unnamed_215
Caption: of each CoGE related to each 8 + 2 hallmarks. See also Supplementary Tables **7A**  Supplementary table 7A

Genes (94): MITF, RAPGEF1, XIAP, MAD1L1, RB1, ETV6, HPSE, PDGFC, MMP16, EP300, TCF7L2, ARHGEF12, FLNA, PDGFA, JMJD1C, KAT2B, IQGAP1, ITGAV, VEGFC, EGLN1, IGF2, ITPR2, TMPRSS2, MSH2, KDM6A, NRAS, RARA, NKX3-1, IL1R2, JAK1, SDC4, RUNX2, FZD1, RUNX1, PAK6, ITGB7, RBL1, FZD8, BRCA1, RELA, BMI1, TIMP3, EGR2, NAT1, MSH6, WNT9A, FUS, SDC2, LAMA1, RAP1A, MAPK7, FGFR1, CUL2, PDGFB, YWHAB, MET, HOXA11, CCND1, BMP2K, ROCK2, TIAM1, ETS1, IL6ST, BMF, RARB, PLCG2, TPM3, KIF23, HSD11B1, IGF1R, SIN3A, TLR4, FRS2, PDGFRB, FZD7, HOXA10, PPARG, MECOM, TGFBR2, CCR7, FN1, STK4, CTNNB1, KITLG, CTTN, HBEGF, ACTN4, ANK1, EGR3, MARCKS, DDX3X, AR, FLNB, ACTB
Column: 41598_2017_19010_MOESM14_ESM.xlsx-LN1_vs_LN2-Unnamed_217
Caption: of each CoGE related to each 8 + 2 hallmarks. See also Supplementary Tables **7A**  Supplementary table 7A

Genes (133): TAB2, SRSF6, FLNB, MET, RHOG, ATP2A2, NUP98, BNIP3, ITPR2, DCLRE1C, PSMC4, FN1, TAF13, BDNF, NRP1, CLTC, USP1, NCOR2, TRRAP, PRKAG2, BRIP1, CASP7, PLCG2, TPM3, SEC61G, GATA3, TBK1, CDC27, SAR1A, FLNA, UCHL1, ACTN4, NTRK2, RIPK1, VCP, IGF1R, SDC2, RAP1A, CTTN, PDGFB, ATP6V1H, FZD8, PPP2R2B, HBEGF, FZD1, CLDN1, IL1R2, GNAL, BACE1, PPARG, PDGFRB, TMPRSS2, ITGAV, RB1, ETS1, MYH9, RPS6KA2, DNAJC3, HNRNPUL1, ACTB, CACNG8, BCL10, RPA4, BRCA1, PPP3R1, TJP1, PSMD11, MAVS, CACNG7, MAOB, IL23A, BCAR1, CDH2, KSR1, FZD7, KAT2B, COL1A2, WNT9A, IRAK1, CAMK4, ITGB7, CD38, RELA, CLDN9, CTNNB1, TGFBR2, ROCK2, EIF4G2, JAM3, COL1A1, MAOA, XIAP, ADAM10, CCND1, GNAO1, DDX3X, YWHAB, PINK1, NCF2, KRT18, CXCL12, EP300, TLR4, IL2RG, ARHGEF12, NEDD4, NXT2, GYPC, SRSF2, EGR2, EGR3, FOSL1, PSMD1, TAF9B, PSMD2, TCF7L2, RO60, EEF1A2, SIN3A, IFNAR1, TLN2, SRSF1, SELPLG, JAK1, TGM2, IKBKE, NRAS, LAMA1, HCFC1, ABL2, IL7R, TLR3, PDGFA
Column: 41598_2017_19010_MOESM14_ESM.xlsx-LN1_vs_LN2-Unnamed_219
Caption: of each CoGE related to each 8 + 2 hallmarks. See also Supplementary Tables **7A**  Supplementary table 7A

Paper: PMC5792437 (part 54 of 66)
